Paper: PMC8507136 (part 2 of 2)
Source: Rummagene, which extracts columns of genes from supplementary tables. Genes are given as human symbols even where the study used another organism, and not in the table's order.

Column: 12935_2021_2224_MOESM5_ESM.xlsx-CREB1_downregulated_RRHO_list-Unnamed_36
Caption: tissue RNA-seq log2FC (Fig. 3E, Additional file 4: Table S3, Additional file 6: Table S**5**)  Additional file 5. RRHO concordant gene list
Genes (48): OSGIN1, CDKN1C, ENO3, BATF3, FOXQ1, CD83, PTGS1, ABCB6, GTPBP6, HYAL2, MMP17, MAFA, TH, GLUL, KLC3, ACTC1, GNG7, MVD, FGFBP1, AKR1C2, GPR37, IFFO1, MAMDC4, TM4SF20, SPINT1, LPL, MLC1, CHL1, CXCR5, MMP23B, SMIM11, CADM1, CLIC3, DMBT1, CREM, NRG2, KCNJ18, GLDC, IGFBP4, EPS8L3, LY6D, MAP1A, DYNLT4, FGFR4, GALNS, NKX3-2, LRRC38, OLFM1

Column: 12935_2021_Article_2224.nxml--Gene
Caption: Furthermore, we reviewed the literature about top-ranked CREB**1**  Cancer biomarker information of top-ranked CREB1 targetsBDKRB2HLA-FVGFSTC2NCALDBRCA1HOXA4SIX1BTN3A2ABCG2UBE2D1TAF1AEPHA7USP11RBM3
Genes (15): EPHA7, USP11, NCALD, SIX1, BRCA1, BDKRB2, VGF, RBM3, HLA-F, TAF1A, HOXA4, UBE2D1, ABCG2, BTN3A2, STC2

Column: 12935_2021_2224_MOESM7_ESM.xlsx-Upregulated_genes-Gene
Caption: occurrence into the ranking and generated a new rank list showed in Additional file **7**  Additional file 7. CREB1 targeted gene list was ranked based on the number of tumor occurrence
Genes (28): PMAIP1, LNPEP, BRCA1, BDKRB2, THRB, TNFRSF21, DCLRE1C, HOXA1, NCALD, CLGN, GCNT1, CD2AP, SIX1, HOXA4, EGLN3, HLA-B, SLC35A1, HLA-F, RNASE4, SNAPC1, STC2, UBE2D1, PMS1, ABCG2, VGF, PPP2R5B, TAF1A, BTN3A2

Column: 12935_2021_2224_MOESM7_ESM.xlsx-Downregulated_genes-Gene
Caption: occurrence into the ranking and generated a new rank list showed in Additional file **7**  Additional file 7. CREB1 targeted gene list was ranked based on the number of tumor occurrence
Genes (20): BAD, SH3BP5, TIMM13, SLC22A4, OGDH, CKB, RGS2, PDE7B, USP11, SERPINI1, RBM3, DMAP1, NR4A3, MVD, SEMA6A, CGA, EPHA7, EBP, BTD, C11orf24

Column: 12935_2021_2224_MOESM3_ESM.xlsx-Commonly_regulated_DEGs-Gene
Caption: CREB1 rescue cells, and WT cells. A Volcano plots of CREB1 knockout (KO) clone 1–**3**  Additional file 3. CREB1 differencial expressed gene list and CREB1 commonly expressed gene list
Genes (1651): RASSF7, HSD17B14, FBXO16, AFDN, VASN, FADS2, DISP3, RGS17, SERPINI1, ACSM3, EDNRA, GLI3, BCL6, EDIL3, BTN3A2, CA13, ADORA1, PALM, CHMP6, FAM227B, CARD9, AUTS2, ELOVL3, TMEM37, SULT4A1, GSTP1, PCDHB11, P2RX6, PLAG1, UACA, LHFPL4, DRAM1, SLC8A3, PLA2G4C, EGR3, TBC1D8B, PRKG1, CITED1, LIMA1, C4A, EEPD1, SRCIN1, SYDE1, PXDN, CCN5, TRIML2, ADGRG6, TRIM34, MAN1C1, C1orf198, RHOBTB3, LYST, SIRT4, LRIG3, TUSC1, CHL1, PAX9, FAM234B, BTBD6, KIAA1217, ZNF831, EXT1, FUT9, DENND2C, SPINT1, POT1, PRTG, MROH6, PIK3R1, IKZF2, CCND3, F7, TUBB4A, PPFIA4, SHFL, CPED1, MMP23B, NPR1, CLTCL1, SVEP1, AP5S1, ALOXE3, DYNLT4, PCSK9, SAMD9L, CERS4, SLC41A3, KIF26A, TMEM220, PRRG3, ESYT3, SLC30A4, KRT17, MKLN1, NEDD4, IFITM1, PTGER4, CPS1, TMEM255B, FLT3LG, WDR31, PHF6, FN3K, RHOF, MAZ, KLHL24, PLPP6, PIWIL4, ARHGAP20, AMN, OTX1, HLA-C, ZBTB18, PIEZO1, MYB, MAB21L4, COL15A1, RNF224, ACTC1, ZBED8, ZEB1, CACNA1H, FAT4, CRISPLD1, NAGLU, ARRDC3, ATP2B4, ANK2, MAP7, COL4A5, PMEPA1, ZNF395, COL4A3, CSGALNACT2, CD274, PCDHB2, ZNF14, EPS8L3, NKIRAS1, RAB8B, ACLY, AKAP6, GABRE, NKX3-1, SERTAD2, DPEP1, DGAT2, KMO, MBD3, ITPR1, ARHGEF6, HCN2, CRLF1, ACKR4, HEXIM2, SNX10, LRRC8C, NEMP1, ANTKMT, CHURC1-FNTB, HMG20B, SCAMP5, CELF2, RAB31, SNRPN, SOBP, ZC3H10, MYOCD, VGLL3, CYP24A1, TLR3, HRCT1, SYCE2, ABCA1, AKNAD1, IER3, LAD1, HELZ, TRIM16, MT1E, CHRND, ADAMTS2, SIX1, CREM, PTPRH, UCN2, LTBP1, UBE2W, CREB3L1, RNF125, KIAA0825, RGL1, PTP4A1, SPINT2, ERRFI1, ATXN1, ADAT3, CYP1A1, IGF2BP2, PLA1A, ALKBH7, ACER2, GBP2, ZNF239, TMEM182, COL6A2, PRKAA2, UROC1, SMURF2, BACH1, HPF1, ZC4H2, SCUBE1, TIAM2, MFSD12, LMCD1, RASEF, PPP1R3F, KCND1, AP1M2, ALPL, ANKS1B, DNLZ, GLUL, MARVELD2, NOTCH3, PRKAA1, BBS10, SLC6A9, PLA2G15, CCDC106, SMC1B, NCALD, ESCO2, AKR1C2, KATNAL1, ERLIN2, ALPP, FGF13, TPGS1, GJC2, TGM1, ETV5, ANKRD39, ELOVL7, FLVCR2, FCMR, CHST11, AMIGO2, CCDC169, RPRM, CTH, PLCE1, PTPN13, HOMER2, RORA, ARSB, ALPI, CA9, EPM2A, CSRP1, GFI1, ERBB3, PDLIM2, PARP14, DEPTOR, COL9A2, POLI, SLC25A29, TH, SLC16A14, KLHL38, BTN2A2, IL6ST, OTULINL, ARHGAP29, FGFBP1, CYP3A5, SYNE3, EIF4E3, BDKRB2, PRSS56, ARHGDIB, KRT8, DMBT1, KCNU1, BRCA1, WFDC1, TRIM51, PRKCH, C5, CLDN2, KLF14, CPQ, LIPT2, LRRC49, ZNF37A, C9orf72, TAS2R4, SPRY3, KCNIP4, SHC3, ALOX5, RARRES2, PCSK6, FRY, XKR8, ROBO3, ABCG1, OLFM1, SCAND3, TNFRSF11B, ODAD2, RBM14-RBM4, SOX7, B3GNT3, RIOK3, PTGER2, TMT1B, TBC1D2B, RHEBL1, ANGPTL3, REPS2, IGFBP4, P2RX1, HMCN1, CREBRF, LURAP1L, NAV2, CASP4, IL18, CAVIN3, SLC25A6, ETV1, YPEL5, OGDH, KCNH5, LAMB2, ACKR3, JMY, PHGDH, LGALS3BP, OBSL1, RFXAP, PTPRS, C3orf80, AMIGO3, FAM156B, CPA4, GPR162, CGA, FGF12, EPHB3, DDR2, MUC16, GPATCH11, BCAN, CLPTM1L, MEGF8, ANKRD18A, FKBP5, TM4SF1, CLDN1, AADAT, CAMK2A, CNTNAP3B, TRAPPC6B, CPEB4, HS6ST3, SDC1, NCAM1, TMEM8B, PDE7B, HSPG2, HTRA1, GAPDHS, TACSTD2, ZNF449, BCL10, SEBOX, STOM, CASP1, CCDC24, GPRC5A, IMMP2L, TOGARAM2, HSPB6, KPTN, SCIN, GEM, NKD2, SNRPB, LCN10, CXCL16, TTPA, RAET1L, SALL4, FBXW9, ERG, PXK, LINGO2, COL7A1, COMP, TOX3, ABRACL, SQOR, MTARC1, PLXND1, TSKU, SLC33A2, LPAR5, SMPDL3A, SPEF2, TMPRSS5, FOSL1, ZNF358, DUSP5, GXYLT1, FOXO3, LRRC8B, ATP9B, CAVIN2, ST3GAL6, SOCS2, ULBP1, FOXN4, ZNF501, ATP1B3, KAZALD1, MMP28, SIK2, EAF2, HERC6, TGM2, CSRNP1, PCDHGA11, ADAMTS8, KLF4, MAPK4, ZNF711, GJA3, PLCG2, VTN, LSS, GPC2, CHRM1, RALGPS2, MSLN, NEUROG2, PCYT2, BCL7C, PIBF1, BCAS4, HDAC10, BTD, FSD1L, LRFN4, MMP17, TRANK1, KCNJ10, B3GNT5, WDR44, ZSCAN5A, B4GALT2, LMLN, KBTBD11, ZNF766, ANK3, GNAZ, PAG1, MRPL12, CDON, PSPN, EPHA7, EYA4, SIRPA, PHLDB2, UST, EHF, ZNF441, ANKS3, MTUS1, GAREM2, PELI2, LSAMP, TEC, TP53I11, LYPD3, TEKTIP1, PLSCR4, KIF1C, DAAM1, MAP3K1, NPTX1, ATG9B, TSPAN33, ZNF846, ENDOD1, SATB2, LMO3, GPNMB, HOXA4, TMEM178B, WDFY3, FGFR4, DISC1, MACF1, RASGRP3, TAX1BP3, C11orf24, TPBGL, CRB2, KRT12, MYLK, NCDN, PCDH7, FAM86B1, HPGD, PTPRCAP, ADGRG1, NUDT16L1, USP51, HIVEP2, DHRS2, WASF3, LCN12, LY6D, ZNF774, MAL2, ZNF19, IGIP, ROR2, GABRB3, PIK3C2B, PLCB4, CRIP1, DENND4C, SEMA3F, ZNF845, SC5D, HOXA1, SNTB1, MZT2A, RADX, ACTL8, DDAH2, SIGIRR, GOLGA6L4, CLMN, SLC52A3, NGFR, VPS51, PDGFA, GTPBP6, RGPD8, IRS1, KIF13B, DAPK1, TTLL1, ZNF705A, FSTL4, ZBTB33, CD83, CASP9, MTMR7, ERMP1, GRB7, MVP, ZNF573, NMRK1, SPOCK1, MALL, ATP13A3, ACAD11, PICK1, INSL4, NPTXR, HSF2BP, CRTC1, STBD1, CORO7-PAM16, EPPK1, KRT15, POU2F1, SLC6A15, MORC4, NPB, SLC45A4, VAMP4, DAPK2, AK4, SLCO3A1, PSMB8, ARHGAP5, CD163L1, ZFP37, ATOSA, LCN15, REEP2, TNFRSF21, ALDH5A1, PHYHIP, IFIT2, HPCAL1, EBP, F3, CLCNKB, SLC2A9, GBP3, MAP2K6, RIMKLA, ZNF484, PUS10, GALNT13, SLC22A15, PLIN4, CFAP410, RHOD, KLHL11, CADM1, FGF14, EIF4A2, SNX30, LDLRAD4, GPER1, NDST1, SLC7A8, NTN3, VLDLR, STOX1, SERINC1, QRFP, CKB, SPAAR, FAM3B, RNF43, TTLL6, IRF2, C1orf74, TSPO, TELO2, G6PD, JPH2, MMAB, RGS2, FZD10, LNPEP, ARHGEF16, LRRC38, NAT16, CD2AP, TAF6L, OSGIN1, MDFIC, ITPKA, SLC23A3, PAQR8, AJM1, FOXO1, EMP2, ZC3H12A, ZNF397, FGFBP3, CADM4, SELENOP, WNT9A, PDGFD, RBM3, TEX19, GLDC, SLC38A3, MID2, CYBB, TXNIP, RUNX2, CDK5R2, CDC14A, ELL2, ZNF285, RASSF6, RIOK2, DLX3, TLR5, SH3BP5, LIPT1, TIMM13, IFI16, PPP2R5B, PTH1R, XKRX, COL18A1, OSBPL10, MFNG, NEK6, COL4A1, CRYAB, PITX1, MLF1, GRAMD2A, CPVL, MYBL1, ANKRD30B, SLFN5, CAPRIN2, NHLRC2, RAB17, MAOA, SP5, NIBAN1, FRMD6, KCNJ18, GCDH, EML6, RAB11FIP4, CXCR4, FRMD4B, CYS1, WNT10B, RBPJ, FASN, TLE6, SCARA3, EMC10, ABCD1, KCNQ1, EVA1A, ZFHX2, ALKBH8, TREH, CLGN, STON1, ZNF862, ZNF624, ZCWPW1, UQCRHL, TKT, DNASE1L2, CHN1, GTF2H2C_2, CHD5, FZD2, PSG5, SLC25A10, TAF1A, PDGFRB, CGB8, PLEK2, DTX3L, SIK1, ABCB6, RNF208, CDKN1C, AK7, MYDGF, TMED3, PXYLP1, CEP85L, SPOCD1, PGP, FAM174C, NR1D1, OTUD1, PKD1L2, GPR160, OGFRL1, IFIT3, FMNL2, FAM120C, CD68, GPCPD1, PITPNC1, RALGAPA2, DENND4A, ITGA2, TNNC1, TLR4, MCF2L, SORBS2, GARIN4, PROS1, SEMA3C, NMD3, MAST4, ZNF343, GPT, THAP11, NR4A1, CHURC1, HSPA6, GALNT12, CRACDL, ZFYVE28, C4BPA, STOX2, BMP5, PDE1C, USP11, MAMDC4, ULBP2, MISP, OR1F1, NPL, METRNL, HCAR2, SLF2, HBEGF, MBLAC1, ULK1, PRRT2, OAF, NSMF, PADI3, LYRM9, LRP1, SP110, SEPSECS, GCNT3, SMAGP, TAS1R3, FAM184A, NUDT8, AGT, DHRS3, CARD10, RASL10A, OPN3, EPS8L2, NAMPT, PRKG2, INPP5F, RSPO3, MYO1G, PTGS1, NPY4R, SMIM18, LRRC73, EMILIN1, CFAP43, HELB, CHRFAM7A, PRSS8, ATP6V1E2, KIAA1328, HYAL2, DNAJC28, NEURL1B, RPUSD1, MIGA2, PADI2, JAG1, CCDC15, TEN1, ADGRL1, BEAN1, SSX2IP, SYTL2, SLC16A9, CCDC171, ANGPTL4, RLIM, NR5A2, DHRS12, RHOV, GPC1, BIVM, LCOR, SAMD11, PARP9, CDH1, CLDN23, HAP1, TMEM61, CNGB1, CHST14, FHIP2A, OSBPL6, EBI3, ZNF672, ALDH3A1, STARD5, KCNE2, ARHGAP23, RRM2B, TFPI2, COL27A1, ZNF525, SNCA, SLC17A9, SSTR5, LGALS9B, DRGX, RNASEL, GPRC5B, SLC35A1, ZNF670, ZDBF2, TNS4, SPIRE2, SORCS1, NUDT4B, TMOD2, ADM5, SLC7A5, MLC1, KCNH1, PLPP3, MEOX1, ARRDC4, CYLD, RASGEF1B, SYT17, KEAP1, PIP5K1B, ERO1B, GSDMB, ZNF600, SUCO, FBN2, DNMT3L, SNORC, ATP6V0A4, TRAF1, PSMB9, STPG4, NRG2, TMEM154, COBL, MRPS10, KANK4, SMIM11, CA12, RAB7B, XYLT1, PRPH, IL4R, GPR37, RNF24, HLA-B, C14orf132, HSD17B6, PGM5, CGNL1, SASH1, PALMD, DISP2, CEP126, SH3BGRL2, DUSP9, CUZD1, SINHCAF, RASL11A, ST8SIA5, TNFRSF14, HLF, GCGR, ZNF813, WIPF1, ZNF616, ZNF615, FOXQ1, LMTK1, RFX3, TEDC1, SPEG, SLC6A19, SLC1A1, F2RL1, DHCR7, SESN3, SAMD5, TPRN, TIGD4, EMC2, PRKAR1B, NUPR1, NR4A2, C1orf116, IL24, GNG7, TRPC3, NIPAL1, MYOZ1, SLC25A1, CRLF2, FOS, CRISPLD2, TTC39A, LAMA1, HTRA3, CIB2, E2F8, HRH1, MAFA, CP, SLC25A21, NUDT7, TLCD3B, NOXO1, ARHGEF17, HOXA2, ACVR2B, DNAJC25-GNG10, AHRR, ANGPTL1, DGKI, GPR19, MAMDC2, TUBB3, WNT11, DMRTA1, P3H3, SPTB, APBA2, MAML3, TMEM221, MND1, AAK1, RICTOR, GRAMD1C, ZMAT1, COL5A1, KRT86, FZD3, LY6G6C, ZNF219, PRR22, CACNG8, PDGFRL, GIPC3, UPK3B, HMGN5, MAPK8IP2, PCED1B, EFNA1, MRAS, BATF3, SECTM1, LBH, RMI1, HEBP2, IFIH1, PAIP2B, CCDC191, DOCK4, VWA5A, CEP97, OBI1, SH3TC1, PIK3AP1, ADAMTS5, NAV1, ERAP2, SELPLG, RORC, MUC5B, SEPTIN3, VWDE, RGS19, KLC3, PLD1, MYZAP, TBXA2R, CCDC102A, BMP2, QPRT, TTLL7, PCDHGB3, SHC2, WFIKKN1, EPHX3, ST6GAL1, PCARE, PTDSS2, CCDC186, PLXNB1, LETM2, KCNJ2, CRTC3, HBA1, DOCK2, TCP11L2, PLSCR1, NAGPA, TRNP1, TMEM145, TAPT1, TGFA, C1orf122, CDH12, AMY2B, MAGEC2, SLC5A3, DPYSL4, MN1, HDAC4, SLCO1C1, DORIP1, TSC22D3, SORBS1, CEACAM1, TTC33, HAS2, KDM3A, CBR3, FN1, KIAA1614, MYEOV, BHLHA15, CD151, STC2, SNX16, PRKCSH, LRRCC1, DDN, ALPK3, ZNF292, MVB12B, SDR16C5, ZNF566, FAM169A, ZC2HC1A, FBN1, DMAP1, FRMD3, IQCJ-SCHIP1, ZNF503, RYR2, AHR, SLC22A23, TMOD1, ANO4, TCHH, TSPAN8, DDX60, ARFGEF3, RLF, MOXD1, LUZP2, SERPINF2, CPA3, ZHX2, P4HA3, KRTAP5-1, CXCR5, CARMIL2, FUT8, MCTP1, LHX6, PAPPA2, TSPAN5, HLA-F, SREBF1, B4GALT6, TTC7A, S100A4, SEMA6D, NMI, INSIG1, BSN, HOMER1, SLC43A1, PSD3, MARVELD1, PRR15, CARD14, ZDHHC1, SNURF, GMEB2, SMAD9, USH1C, ST3GAL4, GOLGA8O, FOXB1, CBX7, OSR2, SLC2A4RG, MFSD2A, SLC39A4, KIAA1586, C1QTNF6, MUC1, BTBD8, YBX2, AFAP1L1, POLK, IQCH, SELENOO, HMGA2, ACVRL1, ANO2, CBS, C14orf180, UNKL, CTBS, NOX5, DEPP1, EN2, FAM167B, CXCL8, CORO1B, H3C1, MB, TBC1D15, SCN8A, FAM20C, TLL2, CTSZ, SLC6A12, BIRC3, PLIN2, PAPSS2, CDH3, CHRNA7, CREB1, LIPH, SRRM4, BLOC1S5, PJA1, VGF, TBCEL, APOM, HCFC2, ZNF485, CLEC2B, SYPL2, PELI1, RBM7, SOCS3, GPR153, PRKCG, ZNF365, GARNL3, RFX1, HOXA3, TMEM184A, MGMT, COL9A3, LGALS9C, ECEL1, LGI3, SEMA3B, DAG1, LOX, GNG4, PERM1, RSF1, TLR1, GLP2R, GASK1B, ABLIM2, MFAP3L, HOXD9, USP46, NKX3-2, PCLO, FCGBP, STX11, ABHD4, PCDH1, ZNF546, CAPN5, CD47, PIGL, AHCY, PALM2AKAP2, MB21D2, COL4A6, FAM114A2, CEBPD, KCNS3, SNAPC1, IGF2, TCIM, COL4A2, BMP6, HYCC1, KBTBD3, AQP1, CCDC136, PRG2, KCND3, SULF2, IL17REL, SCN4A, NUMBL, CCN4, FAXC, IGFBP3, FMNL3, HNF4G, PDE1A, ACOT1, KLF17, DNAH7, SLC41A2, RASD2, BTN3A3, CAB39, PI16, ALX1, C1QTNF2, NRN1L, FOXN3, SEMA6A, CDK14, SRRM3, ZBTB10, PI3, CDK19, CA11, CALHM6, PEX1, TRABD2A, RNF182, EDEM3, SERAC1, DNAH17, SH2D3C, SNED1, AJUBA, ADAM12, KALRN, LRP12, JOSD1, DSC2, UNC13A, MOSMO, NCOA1, FST, OPLAH, HPD, PRIM1, SHANK2, HPS3, IGFBP7, KHDRBS3, BAD, FBXO28, FBXO36, HACE1, COL4A4, KRT20, F10, NOTUM, SAPCD2, IL12A, FAM24B, STING1, SLC22A4, CDH13, BIVM-ERCC5, DUS3L, SLCO5A1, GRIN1, ARLN, SPTBN4, UGCG, HSPB2, SLIT2, HLA-DOB, BTN3A1, ZNF699, SLC4A3, EFCAB12, GPRIN2, ACTN3, AXIN2, LARP6, DNER, OTUD7A, PPP2R2C, GJB5, UPF2, GPR63, ASCL5, LPCAT2, ABCG2, MOB3B, GPIHBP1, SPTLC2, LYSMD3, RBM47, SYTL5, ENO3, NR4A3, SCD, PRKAB2, PCSK1, TNNT2, ZNF571, PSG4, SIPA1L2, APOBEC4, GCNT1, CACHD1, CECR2, MYPN, ANKRD24, SLC22A14, TPD52L1, TMEM198, MMP24, DCN, HERC5, NLRP6, KIAA1549L, CNIH2, EVA1C, LARGE1, INTS1, USP27X, SPRY4, SLAMF8, FOXF2, REM2, SBK1, MCAM, EPS8L1, LMNTD2, GARIN5A, KRT18, NHERF2, MFAP2, GALNS, MVD, RAB34, FSTL3, AGRN, CLIC3, DPF3, CENPU, AVEN, PKP2, COMTD1, PIF1, ZNF799, LIMS2, MMD, IFFO1, DUSP4, YPEL3, MRAP2, NDNF, SGMS2, PPP2R2B, ANKHD1, CCDC14, PDF, DDIT3, AKAP12, NHS, CLU, CTSF, LGR6, ADAM33, SEMA5A, MMP9, PMAIP1, CASS4, TBX1, RSBN1, SRFBP1, C5AR2, TVP23A, KLHL13, SATB1, CDHR5, GPLD1, DPPA2, MRGPRF, ZNF280B, LCN2, TNNT1, NODAL, TRIB3, MOSPD1, CHST13, CAMK2N2, PDK1, HFE, BOC, DCST2, NID2, SRPK3, CFB, RAPSN, ATF5, AOX1, REEP1, CRYBG2, PRR5L, DGKD, TANC2, NCOA7, GALNT2, CYFIP2, SSBP2, MAP1A, ZBED1, ASS1, ZDHHC23, SOX17, SULF1, TUBB2B, RNF126, PCYOX1L, PPDPF, C3, LAMA5, ADGRD1, ZNF823, DLG4, ERVV-2, CCDC157, SOAT1, TLL1, IQCB1, CCDC7, ESPNL, KMT2A, GALNTL6, YPEL2, NPEPL1, GDF15, PKP3, UBE2D1, MARCHF4, TAGLN, PRRX2, MYL9, FGF22, CEP57L1, MLXIPL, LCA5, SPINK6, CSDC2, MYO6, FEZ2, JDP2, B4GALNT2, ELK3, ZNF184, GRAP, OSMR, TM4SF20, NR2F1, MXRA8, ANG, WNT1, ARHGAP22, GIN1, VWF, LRCH1, TCF7, APLF, CLTRN, ADAMTS7, CNTRL, VEPH1, NUAK2, ATP1A3, SPRY1, MAN2B1, RIGI, CD22, DNAAF3, MXI1, CCP110, CD33, EHD1, TRMT13, LPL, PPP1R9A, PRKCI, AK9, FJX1, MYLK3, HOXA5, SKAP2, PPWD1, SLC2A1, CD177, SACK1H, ITGAD, TC2N, THRB, DDX60L, ISM1, ECHDC3, ZCCHC7, TMEM86A, AQP5, PRSS16, FBLN7, RGPD5, EPOR, ZNF217, TRIM2, CTAG2, RGPD3, ALDH1A3, FOXC1, MPP1, SAMD12, HECA, PTPRQ, TRABD2B, HEG1, FGFR3, SRM, RNASE4, PMS1, MYO1D, ELOVL6, ANKRD33B, JPH1, CRIP2, OASL, CREB3L3, EGLN3, LAG3, C18orf54, CCDC69, MVK, NBR1, VWA1, MAFB, DHCR24, RAD9B, PTPN6, COL8A1, TMEM87B, CACNG4, ACAT2, GALR2, PCDHB16, PCNX2, SHOX2, CCL26, TBC1D23, MAOB, ACSL5, HSPB7, CD44, NPR3, CDCP1, SDC2, EPHA5, KAT6A, DCLRE1C, BMF

Column: 12935_2021_2224_MOESM3_ESM.xlsx-Commonly_opposite_DEGs-Gene
Caption: CREB1 rescue cells, and WT cells. A Volcano plots of CREB1 knockout (KO) clone 1–**3**  Additional file 3. CREB1 differencial expressed gene list and CREB1 commonly expressed gene list
Genes (126): UST, ACSM3, PDGFA, SYTL2, AKAP6, OLFM1, ABCA1, HERC6, SCN8A, PCED1B, BDKRB2, HTRA3, SLC25A21, EPS8L3, ACTC1, CACNG4, RNF182, COL15A1, TM4SF20, GLDC, TVP23A, B3GNT5, NEURL1B, LRRC38, B4GALNT2, HMGN5, SYCE2, GPR162, KCNJ2, P3H3, GARIN4, RADX, LPL, MMP17, CLIC3, ADORA1, NKD2, MB, CD163L1, TIAM2, FGFBP1, AOX1, FBXO36, ABCG1, CD274, BMF, NCALD, GPR37, SLC22A15, ANK2, SAMD9L, ADGRD1, PGM5, RAB31, KCNJ18, FGFR4, DNER, MCF2L, PLSCR4, OBSL1, NOTCH3, HOXA4, LOX, RASEF, TNFRSF14, DENND2C, AKR1C2, CADM1, PTGS1, SYPL2, TMEM198, CDH3, SPOCK1, DYNLT4, FSTL4, CCDC169, TGFA, CPVL, GPIHBP1, MYPN, TRIM2, FRMD4B, DPF3, COMP, GPNMB, JMY, PXYLP1, MAFA, P4HA3, VWDE, PI3, DHRS2, FZD10, CHL1, NID2, AGT, DISC1, NEUROG2, PSG4, SATB1, PCLO, CGA, MAL2, GNG7, DHRS3, NOTUM, RSPO3, CREM, PLCE1, NIBAN1, PROS1, MAMDC4, SEMA6D, HOXA3, IFFO1, FOXQ1, PSG5, SPINT1, CD83, IFI16, MVB12B, RAB17, STING1, IGFBP3, CD177, GLUL
